Paper: PMC9509427
Gene lists read by software from the paper's tables and supplementary files (Rummagene). Names were converted to human gene symbols, whatever the organism studied; row order is not kept.

Column: v1.xml-Table_1-Gene_ID
Genes (20): BGLAP F10 F2 F7 F9 GAS6 GGCX GRP ITIH2 MGP POSTN PROC PROS1 PROZ PRRG1 PRRG2 PRRG3 PRRG4 TGFBI TTR
